Source: Rummagene, which extracts columns of genes from supplementary tables. Genes are given as human symbols even where the study used another organism, and not in the table's order.

Genes (5): HSPB1 NUCLEOLIN NOVA1 NPM1 EGFR
Column: 12885_2015_Article_1473.nxml--Acc
Caption: survival after diagnosis (GBM-SS, 6 ± 4 months, n = 4 and GBM-LS43 ± **1**)  Selected proteins from quantitative proteomic analysis of astrocytomas and oligodendriomas tumor samples (n = 4). Proteins are expressed as log2 fold change in relation to non-neoplastic brain tissue (NN)EGFRNPM1GRP78 (HSPA5)PEBP1 (RKIP)HSPB1NOVA1(ENPL) HSP90B1NCL

Paper: PMC4502388
